Paper: PMC7317380
Source: Rummagene, which extracts columns of genes from supplementary tables. Genes are given as human symbols even where the study used another organism, and not in the table's order.

Column: AJI-83-e13235-s001.docx-0-Gene_Name
Caption: be differentially abundant (P < .05) between pregnant and non‐pregnant women (Figure 1A, Table **S1**)  Table S1‐S3  Click here for additional data file
Genes (48): ANXA2, SCGB2A1, AMY1A, UGDH, MUC16, IGFBP2, JCHAIN, PZP, TPM4, S100A7, KRT8, AHNAK2, MSLN, DMKN, PRG2, RNASET2, STX7, PAEP, CPM, IGFBP7, TIMP2, WFDC2, KRT19, BAG3, UBE2V1, GSN, TGM3, ALPP, CD5L, TIMP1, APOL1, PSG1, TMPRSS11E, IGLL5, PIGR, LCN2, FETUB, TACSTD2, ACE, AGT, EEA1, RAP1A, C1RL, KRT31, SERPING1, CTSH, TXN, ZYX
